Paper: PMC10356619
Source: Rummagene, which extracts columns of genes from supplementary tables. Genes are given as human symbols even where the study used another organism, and not in the table's order.

Column: 41586_2023_Article_5915.pdf-27-Unnamed_2
Genes (16): HNF4A, HNF4G, JUN, JUNB, KLF9, MAF, NR1H4, NR1I2, NR3C1, NRL, PPARA, RARB, SREBF1, TFEC, THRB, USF1

Column: 41586_2023_Article_5915.pdf-29-RARB
Genes (9): EHF, ERG, FOXA1, HNF4A, LEF1, NFIA, RBPJ, RREB1, VDR

Column: 41586_2023_5915_MOESM9_ESM.xlsx-Sheet1-Ligand
Caption: 0.002; Methods that have a matching cell type with snRNA-seq (Methods and Supplementary Table **6**)  Molecular Cartography-validated receptor–ligand expression higher in the colon than small intestine. A list of the ligand–receptor pairs and which cell type each pair is expressed on with the adjusted P value for greater expression
Genes (6): BMP2, EFNA5, FGF2, FGF7, FN1, SEMA3C

Column: 41586_2023_5915_MOESM9_ESM.xlsx-Sheet1-Receptor
Genes (7): BMPR1A, BMPR1B, EPHA6, EPHB1, FGFR2, NRP2, PLAUR

Column: 41586_2023_5915_MOESM16_ESM.xlsx-5b_-_TF_Expression-_row_z-score_of_gene_expression_matrix
Genes (61): ASCL2, ATF3, ATOH1, BACH1, E2F3, EHF, ESRRA, ETS1, ETS2, FOS, FOXA1, FOXA2, FOXA3, FOXD2, FOXK1, FOXP1, FOXP2, GATA4, GATA5, GATA6, HNF1A, HNF1B, HNF4A, HNF4G, HOXA10, HOXA11, HOXA13, HOXB13, JDP2, JUN, JUNB, JUND, KLF4, MAF, MEF2A, MEF2D, MYB, NEUROD1, NFIC, NFIX, NR1H3, NR1H4, NR1I2, NR2F6, ONECUT2, PDX1, POU2F1, POU2F3, PPARA, PPARG, RFX2, RFX3, RFX6, RUNX1, RUNX2, RUNX3, RXRA, SOX9, SPDEF, VDR, XBP1

Column: 41586_2023_5915_MOESM8_ESM.xlsx-Supplemental_Table_5-LR3
Caption: Fig. 9b, consistent with the CODEX imaging data (Fig. 3f,g and Extended Data Figs. **5**)  Molecular-cartography-validated cell–cell pairs with expressed ligand–receptors expressed within the colon. This includes the CLQ score for each cell type expressing the pair within the molecular cartography dataset, the tissue it came from, cell type names and the ligand–receptor pairs
Genes (5): ITGA3, ITGA4, ITGA6, LILRB1, MET

Column: 41586_2023_5915_MOESM8_ESM.xlsx-Supplemental_Table_5-LR4
Genes (7): FN1, HLA-B, HLA-C, LAMB1, LAMC2, SEMA4D, THBS1

Column: 41586_2023_5915_MOESM15_ESM.xlsx-4H_-_Spec_Sec_DotPlot-Gene
Genes (5): CELA3B, CPB1, MUC5B, MUC6, TFF2
